Source: Rummagene, which extracts columns of genes from supplementary tables. Genes are given as human symbols even where the study used another organism, and not in the table's order.

Genes (1876): PGAP6 SGMS1 ZNF250 RGS6 BCL2L11 CARMIL1 ELP3 CCDC9B IL13RA1 IGF1 RNF130 CIMAP1A BCL7A BAIAP2 GYS2 USP43 SALL1 SULF2 RPL24 TFEB WDR91 LYPLAL1 RNASEK TMEM147 CPN2 SCFD2 TM4SF4 SCMH1 BANF1 P4HA2 CDCA2 AIM2 DYRK1A CYP17A1 HIPK2 PITX1 NKX2-3 RFLNA SBNO2 IL1RAPL1 EFHD1 TOM1 MMP17 SFPQ SMG5 SLC7A13 TRAM2 ABCA7 MAGI2 HNF4A FCGR2A RBFOX1 PDE7B POC5 RBM38 LMO1 SLX4 ITSN1 F13A1 UBAP2L TMEM8B NDFIP1 TIMP4 LRP5 GGA1 RBM25 ZNF143 ASAP3 GPBP1L1 PMPCA BICRA HOXC6 GIPR PLPBP MAP3K1 NUDT3 KDM4C PIN4 DOHH SENP7 ITPR1 FANCL ELF1 SLC4A2 RAD51B NRARP KDM4B STAT1 ARSA YTHDF2 CCM2 C2CD4A MED23 ALDH2 KLHL20 AP3B2 TBC1D2B B3GNT7 PI4KA KRABD1 EXOSC9 CCT8 BUD13 DDX3X ZNF169 FPR1 ING3 PDE6C HMCES GPAM SOX5 PATL2 SAMD4A FAP SMAD7 EPB41L2 UGT2B15 STC1 ARHGEF3 LRBA GRB14 AUH ITPK1 SERPINA5 KIAA1217 SHLD1 AHNAK DOCK7 DDX6 DCC FIGN KAT2B KIAA1755 PRSS23 CKAP4 TIMD4 PLA2G12B LRP2 ACTN1 VTI1A MACROD1 RFC1 ANKRD17 CACUL1 ARHGAP24 ZNF438 CREB3L2 PAN2 HDX SPRED2 KDELR2 DNAJA4 TOMM40 CCDC91 NBEAL2 PPM1B EXTL3 C1orf226 JPH2 GCN1 DPYSL2 GML MACIR SIRAL2 SETD2 GTF2A1L CHD1L HMGA2 BRD3 ETV5 MRTFA MIPOL1 XRRA1 RCOR1 UGT1A6 SNRPC ITGA1 PKD2 PARP14 ADAMTS10 RARB PKIB ANKEF1 L3MBTL3 SENP2 SMC6 PTPRJ FGF1 HCAR1 CD163 PGM2L1 GCNT4 DLG5 SYT1 PCSK6 GTPBP4 RNF150 ARRDC5 TPM4 ARHGEF12 MED4 PLEKHA1 FN3K PHC1 RHCE SERINC2 NAP1L4 UBL7 SCAND3 ZNF362 SOS2 SLC2A9 TSPYL2 FFAR4 SYT5 XYLT1 KDM7A NR1H4 TLE1 SLC14A2 AQP1 TTBK1 ARHGAP26 PRUNE1 DISP1 SNX10 SH3BP1 RGS12 AK3 DMD SLC4A1 EIF2AK3 LTF TIMM23 SLC35D2 MEF2B UBN1 ZNF652 FAIM2 PAX4 TRPM7 EHF HRH3 LITAF HDGFL1 PLCB2 C17orf67 PTPRC PTPN1 PSPH MTFR2 SLC22A2 DNTTIP1 TENT2 TET2 PIP4K2B GAS7 GGNBP2 GNAQ ATAD1 PLD1 TNRC6B ELF2 CRIM1 TPM3 ADH7 EFCAB13 BOK CHAF1B KCTD17 RASGRP1 SNAI1 FBXO32 PPIL6 DKK3 SHOX2 SHLD2 ACACB OR12D2 NOX4 STARD3NL DACH2 GJA1 UBE2L3 RAB29 WDR72 RASIP1 LOXL4 CTCFL ARRDC3 FTO GNB4 ARHGAP4 MMP15 FCGRT FRS2 BAK1 ADGRD1 TNFAIP8 INHBC SH3TC2 HBZ ABCA6 PRLR SBF2 MAGEE1 PPP6R3 CENPP PRTFDC1 PEAR1 CADM1 SFXN2 RIN3 LSP1 NSMCE2 CXCL12 PAK2 ADGRL2 CPNE7 MPZL3 FAM181B HEYL PPP1CA KCNMA1 TMEM270 GLIS1 COL11A1 OSGIN1 SLC13A4 CSF3R TMEM184B ACTL6B GALNT5 CYP7B1 ANGPTL4 GNAS PABPC4 ARHGEF19 VSIR PRICKLE1 SPART KLF10 BICC1 FCRLA SUFU ADAMTSL1 DZANK1 PRR15 ATXN7 NSF FRS3 CD69 CGB1 GCK FIBIN QRICH2 SPRYD7 ZBTB24 SLC46A1 TENM2 SLC52A3 BOC UBE2D1 QPCT CACNA1D COLEC11 CSRP3 AKNA GDF5 PTCH1 ADH1B SMPD3 SLC4A8 DDAH1 ASCC3 C1QTNF4 PITPNM2 MOGAT2 MAPKAPK5 SPC25 GIT2 THRB CCDC80 TRAPPC9 CKB GAB2 XPO7 ANKRD13B JADE2 PARD3 DUSP9 GMDS SLC12A2 PITPNC1 TRMT5 IL27RA SCARB1 ATAD2B NRF1 TENT5C PDGFC PREX1 ADCY2 ADAMTS2 H2BC15 TMED7 PTPN11 MTA3 FCGR2B SHROOM3 ZBTB17 FUBP3 TPST1 PGPEP1 WAPL WNT2B ARHGAP10 STARD3 COL4A5 GPR137B RIT2 TNKS GRM5 SPEG PIK3R1 LEF1 SANBR GOT2 CSNK1G3 LIN28B SLC8A1 MAST1 SPRY4 EPB41L4B INPP5A CAPN1 DLC1 TAT COPZ1 CXorf65 MTNR1B BMF H2AC8 IKZF1 C8orf34 RNF213 ETV6 PHF3 ZEB2 PTPRG B4GALNT3 ATG4B TIPE3 FABP6 ABCC2 ANKRD11 PDE1A ZDHHC19 CTSS GCSAML DCP1A KIAA1191 ADAMTS3 AHDC1 BAX KCTD6 IFT80 TNRC6C CYFIP2 SLC14A1 AGXT2 SFRP4 TNPO1 AVL9 HORMAD2 SLC7A9 GLCCI1 CYP3A4 FAM220A CRK GATA4 XRN2 REPS1 ZEB1 IGFBP4 NAT2 ITPKC MEIS1 KCNJ11 ANGPT1 AFP CAPRIN2 DRC12 YES1 DMXL2 CELSR2 F2R MEN1 DNMT1 KLB GAPVD1 MYH6 BCAS3 HDLBP MYRF ATN1 CTDSPL2 SSTR5 ACVRL1 TRIM5 ADAMTSL3 CEMIP NINJ2 SVEP1 BACH1 GRID1 ANKRD9 RSPH3 ZNF638 SIRPG SIX3 CHD7 PPP1R21 MED13L MAPK10 SPCS1 PRXL2B GBA1 HCRTR2 SPIDR CRY2 HMGXB4 DLK1 FBXW11 PPP1R12A ACYP2 YAP1 BBX CLOCK HIVEP3 RNLS DUSP29 TMEM135 CDKAL1 SPEN ZKSCAN8 TNNI3 KIF2A ZNRF3 PGK1 CRISPLD2 BORCS7 SOX7 TECTB FMN2 PLCE1 AHR ZNF608 NCOA2 DNM3 MBTD1 SNRPD2 NIPBL CYP7A1 YBX2 WRNIP1 ABCF2 CCND3 GRHL1 ZNF281 RAI14 KLHL24 SERTAD4 ADCY3 MCU SMOC1 CAMKMT SEPTIN9 CCSER1 ESCO2 SPATA33 PLAG1 IRF2BPL DEF6 LMCD1 PHLPP2 CCT3 RB1 NOM1 PDCD5 PPP1CB CYP26A1 PDIA5 CSGALNACT1 G6PD SUSD6 KLRG1 AGMAT CYP19A1 SIGLEC1 BICD2 FTMT ILDR1 EZH1 PRKCA PHF2 OVOL1 SF3B4 FEZ2 INS BCL6 CDH7 EPOR CMIP SND1 NRP1 KIF7 URGCP TMPRSS6 SLC41A1 ETAA1 SIMC1 TFAP2B RING1 PTPRF FAF1 CIMIP6 MEAK7 BRINP3 CTBP1 MSL2 RBBP6 BMP2K SLCO5A1 EYA4 SINHCAF ZFAND2A IGF1R DMGDH CDC42BPA UVRAG MLN STC2 MADD FCHO2 MKRN3 CAST QPRT BSX RCL1 SLC2A4RG HNF4G ASGR1 TCF4 EYS C3 APOB CPSF4 CAND2 TSC22D2 NPFFR1 RNF31 COBL CEP85L PDCD11 FGF10 THBS2 TAOK1 VWF ERBB3 NUP205 SREK1IP1 RALGPS1 BRMS1L SPPL2A N4BP2L1 ZNF70 CCND2 GPATCH8 PKN1 PURB FGFRL1 NRXN1 ZFAT AOPEP KREMEN1 CPEB2 ARSG ACBD5 PACS2 PRORP DUS2 PDCL2 TNFRSF10C GON4L GYPB POGZ FLNA ZNF396 NKX2-5 DARS1 HNRNPLL TUFT1 BMP6 E2F1 CASP9 LILRA3 USP38 MYLK SSPN WWC2 TMEM72 SERPINF2 LHX3 CSH2 SH2B1 TGFB2 ZMYND8 DIAPH1 SYK CABLES1 COL9A2 ZNF774 PSMD13 GLRA1 GATM PRSS16 TAOK2 NARS2 MOV10 SH2D3C PRRX1 CYP3A7 POLN FGFR4 ADGRG6 KLHL3 UBE2D3 TPM1 DHX40 EYA2 RBMXL1 ADCYAP1 OR10C1 H2BC12 MYO1B VPS13C UBE2E2 USP34 ZCCHC24 MAF LTBP1 MPZL2 ATG2A OR51V1 ATP5F1E SPTLC3 MYO16 GPR146 PLEC IRGQ SLK IQGAP2 NRIP1 ZNF346 MIER3 CPN1 SLC2A1 TRIM27 ABCB11 TMEM91 ARNT WNT5B MAFK ZCCHC12 RERG ID3 WWP2 MXI1 COL6A2 GSTM1 TCEA3 MBNL1 CSF1 NFE2L1 DNAJC27 NPR3 PLEKHG1 KCNB2 UBE2N KRT8 MEIS2 N4BP2L2 CRYBA1 ANTXR1 B4GALT1 GRTP1 ZFPM1 PCSK9 PRKG2 FRYL LMAN2 DYM SETX NCLN H3C2 RAB11A KCNA2 SOX17 PCNX3 DNAJC16 ARSI PICALM TULP4 DDR2 CHCHD7 BLNK TANC1 KPNA2 INTS3 PCCB DACH1 TTC39B UBAP2 ARCN1 CD164 NSD1 DPP4 OR5L2 HBG2 UBE2H DNAAF10 TRIM48 STPG4 SMCHD1 ONECUT2 PLXND1 SUGP1 GHR HLF SUMO2 OXSR1 PARPBP SYT7 LIX1 ZBTB20 NPEPPS CD2AP DDX19B EBF2 NEDD4L COL4A2 ANKRD52 STARD10 KLF7 A4GALT PLAC1 SLC5A9 SEMA6D LNX2 TMEM131L MGAT1 TBC1D13 CS NUGGC PRKG1 LAMC1 SMOX PFDN6 ONECUT1 SIRPA PSMD3 GRAMD1A SPTBN1 TNFRSF13B MOXD1 PSMC3 PARD6B PLOD1 CSNK1E ATR ADAMTS19 LAMA5 ST8SIA3 LRFN2 FADS2 RXRB PNKD ATP2B1 RPN2 IGFBP3 IL6 CENPA PANX1 TSPAN12 PDCD4 KCNJ12 RAB11FIP3 NTRK2 EFNA1 SCN5A KIF11 GPR20 PPARGC1A ZNF592 HP STK33 WARS2 SEPTIN14 ZC3H4 DNAH12 CLDN14 IL21 RMND1 PRKACB SIM1 RAB40C NINL FUT5 SLC25A11 MORC3 ST3GAL4 TSPAN8 COL22A1 PPP2R5E MCC EFEMP1 MEPE GRK5 PRR12 RAB18 AIFM1 INPP5B NID2 KL EEFSEC IFT56 CCR10 CTDSPL CFAP251 H3C12 SPPL3 SBNO1 GOPC SMG6 RORA DCAF16 STEAP1B HSPA8 JAZF1 MYO9A PTPN14 CENPM TERT CCDC34 CELA3A NAA25 PTBP3 SLC34A1 FIP1L1 C11orf58 DNAH3 LMAN2L UGT2B7 LMTK2 BRAP THADA NBAS JMJD1C PRMT1 HLX PTBP1 UBE3B OBP2B MDH2 SPC24 FAM222B CXADR FNBP4 SKI GNB2 MTX1 UBASH3B KCNH8 STIMATE MPRIP MLLT3 CHD8 WWTR1 ZFHX3 FLI1 CEP43 GXYLT1 ZSWIM6 COPG1 ZRANB1 SUPT3H RSF1 MTIF3 MYNN C1orf105 DNAJC12 VHL SP4 SYNPO2 ZNF320 CBX4 GNA12 CYP2A6 FGR TRPS1 SIK3 PASK RASSF3 LIPG NFIC CASKIN2 TPP2 ZHX3 SHPRH TMEM11 WWC3 EPB41L3 CHORDC1 UNK TP53BP1 ADAM12 PSME4 ZNF521 ZNF787 GTF2B SWT1 ITGB3 PAX8 SESN2 RRAGD KLF3 AFF1 AGXT CDK14 CD36 ADO RALGAPA1 SLC38A4 TRHR SKIC8 MLXIP GSK3B REST RAPGEF4 MECOM NT5C3A NRXN2 PTHLH ACTN4 FRMD4A TFDP2 HMG20A POLR2A SLFN12L SPRY2 RHPN2 CUX2 AKT1 RBPMS TMEM213 TLK2 NBL1 WASL ARID5B CDKN2D ABCA1 GIGYF2 EPHB1 MYO9B NRG4 PLEKHA6 PRRC2C HDAC5 DAB2 SLC7A11 MARK4 CLDN10 FBXO7 KNG1 SDF2L1 RBL1 HHIP MAX SSR3 BNC2 AXIN1 WDR81 ULBP2 LSM3 HIVEP1 ETNPPL FIG4 P2RY1 LAMA2 C1orf174 FAR2 STEAP2 GTF2I CXXC5 NRG1 BAIAP2L1 OR52B2 CCNE1 COPS4 LRP1B QTRT1 NPTN RFX6 ESR1 MPPED2 YWHAE FOXM1 SNX13 AQP4 TSPOAP1 ABCG2 LY75 HBS1L CBL IGFBP5 PPP4R2 HNF1B ABCB1 ATXN10 GOLGA3 BMP4 TEX35 BCL2 ELP1 NUCLEOLIN TASP1 STARD5 NPNT DGKG OIT3 RPN1 TUSC2 RASA3 SCD HOXD8 MICAL3 U2SURP HNF1A UBE2E1 HSF2 PRKCE TRIB1 LMO2 EGFR MAU2 MTMR3 AURKB ATE1 POLQ ST6GAL1 OR2W3 ATAD5 DGKD LRRK2 STAG1 ENTPD1 FGF5 FAM131C CIMAP1B RDM1 MLXIPL PLAGL2 PAWR PLLP SLC25A24 TMEM54 RNMT PSCA HDAC4 EVI5 EPS15L1 PLCL1 NEK10 TBC1D4 DCDC1 KIAA1614 PAPPA2 MBP CD300LG CDKN2A BARD1 PATJ SPATA2L HOXD10 SATB2 CNEP1R1 CSK SIGLEC11 KCNQ1 SLC44A2 ATP5MC2 PRKAR1B OR1F1 CFDP1 SLC30A8 MAP3K7CL NFAT5 PTPRR CALCRL NFATC2 ZNF799 ZSCAN31 ADAP2 RANGRF TENT4A SEC16B IMP3 GOSR2 NHP2 TFCP2L1 EML6 OTUD7A MET GALR1 C17orf58 WLS GCKR SYMPK WSB1 VPS52 GPR139 PDX1 BDNF SFMBT1 CCDC71L E2F7 MTARC1 KPNB1 EIF4B CAPZA2 INTS8 ZNF367 WWOX PXDN FGF18 CACNA1C EFR3A ZBTB46 ANXA3 PLCB1 ZFAND4 TLE3 JAG1 LCORL VLDLR POU2F2 CD163L1 PFN3 COMMD9 DENND2B SPATA18 RAD18 WNT7B OR10AG1 RCOR3 TCF12 KMT5A SLCO1B1 LRRC71 ACVR1C SLC30A10 TRAF5 INS-IGF2 TNS1 NLRP3 IFNGR2 MAPK4 ULK1 CACNB2 LOXL2 GIP EHD3 TOMM40L MRPL33 CDC16 MAPK11 TMEM217 AUTS2 NFATC1 SIX1 NKX6-1 ZNF696 NHEJ1 ST3GAL1 SDK1 RPS18 FGD5 ITGA4 CLEC16A PACSIN2 CFH ADAMTSL2 FLT3 SLIT3 PDE4D DGKB WBP2NL STXBP4 ABCC4 COQ8A MFSD6 PPP4C NREP CYP1A2 ATG13 POLR3E COL15A1 CNNM1 PKN2 MYBL2 ATP11A ZCCHC14 MRPS31 LMX1B CPPED1 XYLB METRN SLC38A9 CHD9 TRIM13 TBC1D10A ENTPD5 TFDP1 SCAMP1 EVPLL ZBTB7C RET PDE3A EXOC3L4 LPL KANSL1 CCDC47 PREX2 ULK4 CCDC3 AP1S1 SLC45A4 NNT SH3D19 THOC1 SPAST FABP1 EPB41L1 LSAMP NEDD8 NFATC3 HMGCR QSOX2 GLDC DOT1L RAB8A FGF7 TLCD3B GPR78 MLIP USP8 HERC4 CFHR2 ZNF385D ERGIC3 NDUFA12 ABCB4 EPC2 NFIA KLRK1 ZRANB3 ZNF462 FNDC3B HEXIM1 TNFSF12 PTPN3 UNC79 ZNF292 ADCY9 BTN3A3 ULBP1 TMEM176B ATP13A2 OR10Z1 UMOD GRAMD2A ECM1 EN1 OR4C13 CRMP1 PIK3IP1 MACO1 WIPI1 CLIC4 ARHGAP45 TMEM18 CANX COL21A1 DAAM2 SLC41A2 CPEB4 NPAT EIF2B5 HOXD1 PATZ1 RAD51C MAP2K5 PITPNB CREB5 KALRN CDK2AP1 EGLN1 MAPK8IP3 MEF2C ACSF2 DNA2 ASXL1 A1CF EGF KIAA0232 SLC22A3 GAD2 TRIM46 FAAH2 AFM LPA LARP4B PCDHB16 SLC47A1 PKDCC LIMS2 COL1A2 PNPLA3 PIP5K1B CDKN1B GPC5 CFAP61 PXT1 DISP2 AKAP13 FAM234A CALCOCO2 ELMO1 ENG TAF5L FURIN PTPN9 ARHGEF11 PTP4A3 TTN EOLA2 BMAL1 PLRG1 IRF1 EYA3 DPY19L3 NAGLU ADCY5 NINJ1 GPX6 PLCL2 ANK3 BIN2 OSBPL1A PALM2AKAP2 MC4R PEPD IPPK NPAS3 GSDMC SIN3A KCNJ15 ANKFN1 WNT9A TNRC6A ETS1 UPK3B HSD17B13 BCKDHB UCN3 CLPB SWAP70 PLTP ZFPM2 EYA1 ZBTB38 NTAN1 CHRM2 MKLN1 LCOR SLC38A2 PTEN SLC15A2 FOXO1 AXDND1 KDM3B IRAG2 FYN RSPO3 KLF14 MIER1 BRWD1 USP53 ZNF827 CPNE4 DOCK6 MKX KRTAP5-6 LRATD2 RNF6 SLC35B3 FBXO8 PDZK1 MYEOV PSEN1 PSD4 CETP GALNT2 SCGB1A1 BTRC FBXO34 ITGB8 SEPTIN8 TMEM171 TNP1 COL8A1 STXBP6 ERG CLDN8 PIEZO1 TCF7L2 MPHOSPH6 ZNF420 ALDOB FILIP1 URB2 BPTF COX8A ZKSCAN1 UQCC1 SEPTIN5 SSBP3 HHEX SCIN WDR1 GSS HPN EXO1 VMP1 RPL27A SLC20A2 TBX18 CCDC170 SERPINH1 ZNF512 SMCO1 MAGEA8 C14orf39 ITPR3 TBX15 SCARB2 RGS17 PALLD NCOR2 SOST SKAP1 PCSK5 DSTN WNT16 FAM13A FPGT-TNNI3K ACSM2B GRB10 HSD17B6 TCF21 TASOR RREB1 RSBN1L HEMGN ESR2 ZBTB16 CAPZA1 INSR FKBP6 DDX1 SLC2A2 GSTA2 MEGF9 PIK3AP1 CLMB SMUG1 AZIN1 ACADS STON2 CNOT4 PCSK1 NBEAL1 KLHL27 STK39 PPCDC PCSK2 SLMAP RORC CAND1 MAP10 RGL1 EPO STN1 CXCR1 PDXDC1 GADD45G MAST3 MYL3 TUBAL3 CCDC68 FAM3A GATAD2A CPS1 CNNM2 NAA38 MARK3 KCNQ5 SYN3 IER5L AURKA INTS4 BCL2A1 TMC6 PBX4 ROCK2 CCK RPS11 BRK1 TSPAN15 RFX4 TMEM121 PRKD3 ARK2N MTHFD2L CGNL1 PRC1 MLPH DIS3L2 SRRM3 HOMEZ TRIM38 ATXN7L1 CRISPLD1 ARL3 FHOD3 UBR5 ZZZ3 HOXA11 SDC1 PARP12 POLK FBN2 IL17RD DDX27 ARHGDIG RNF215 YPEL3 IGF2BP2 CYS1 SCD5 APOC1 ILF3 STARD6 RAB4B PSMD6 PSEN2 PTTG1IP CBX5 TRAK2 CD276 GABBR1 CHMP1A CMPK1 SLC17A1 ARFRP1 KCNK5 PLOD2 FBXO22 GLP1R SNRPD3 RPLP1 PSMA1 GLIS3 PIP4K2A CD34 NOC3L MSI2 DGAT2 VIRMA ZNF318 GSTA1 VIT DOCK9 PGS1 ENPEP DDX5 HCN4 TPCN2 FAM167A IGDCC3 HMGA1 DR1 ITPR2 SMOC2 GRID2IP PDE10A ASTN2 MTTP CSTPP1 RAPSN FGL1 SYT14 CRAMP1 PDILT CDK12 TSPAN9 SLC25A43 IDE NF1 CEBPG CMC2 EEIG1 SMAD3 SPTY2D1 CHEK2 JPH1 SP1 DEFA3 CDK6 ANKDD1A GPR39 GPR101 ACAN CC2D2A SMARCA5 ZPR1 TAF4 ACVR2A BCL2L2-PABPN1 CACFD1 PPARG TNFSF11 HLCS MZF1 FAM53B USP33 SLC12A7 BAZ2A SIRT1 CD109 HUWE1 SLCO1B3 COG6 CACNA2D2 WDR25 WNT4 OR4C12 SETDB1 FBN1 DDN EBF1 DNMT3B STEAP1 ACSS3 EHD4 TSEN15 ALDH1A2 ATXN2 C11orf65 ZNF763 PCIF1 SLC45A3 CEP120 MAST2 DDO CD79B OR5B21 CDC123 PCCA BRI3 FAM234B CEP164 AXIN2 LRPPRC RNF220 ADAMTS6 TPPP MAP2K6 ZNF483 PROX1 NOP2 NT5C2 CASZ1 TAF2 WDR33 YKT6 SLC6A13 SMAD6 ZC3HC1 PCGF5 GLI2 NCOR1 OR52M1 LARP7 ZBTB10 CD46 HDAC9 ANAPC16 SLC16A11 RASA2 HOXB3 GRHL2 ABCB10 EXOC6B ZNF517 SNTB1 PPP1R14B SERPINE2 ABRAXAS1 ANGPTL8 PARP1 DGKH VEPH1 AS3MT SYNJ2 PARP10 MEGF8 FXYD4 CBY1 SOCS2 ITIH3 ATXN1 HERPUD1 TRIP11 CDC42EP1 POGK PIK3C2A ZFP64 MTMR9 TOP1 MYPN COL2A1 LTBP2 EHBP1 FNDC3A PPIF ANK1 TF CAMKK2 ZBTB37 DTL SKAP2 PGP TET1 HECTD4 RABGAP1 ACAD10 SOX6 LYN PODN DNMBP VGLL4 GHSR VAMP8 TRA2B
Column: mmc13.xlsx-Sheet1-Unnamed_8
Caption: identified in the EAS (TWB and BBJ) GWAS meta-analysis were highly pleiotropic (Figure 4B; **Table S12**)  Table S12. Information on the pleiotropic genes, related to Figure 4B

Genes (823): CASZ1 APOE UBASH3B TMPRSS6 PGS1 ATR SRRM3 ULK3 POM121L2 GADD45G LRP2 KREMEN1 NT5C2 TNFRSF13B SAMD4A LARP4B MLPH WWP2 NUGGC MYH6 EEFSEC SNRPD3 SLC38A9 PARP1 CD300LG CD163 BCAS3 ATP11A CBX1 SPEN UGT2B7 FGF1 TTBK1 RGS17 IRF2BPL SMOX GGNBP2 PDE7B ALDH16A1 PLTP ABCA7 NOC3L GABBR1 CCSER1 PLOD1 DIS3L2 SSR3 COPB1 TNFSF11 CREB3L2 DNAJC16 TXNL4B SLFN14 KCNK3 VPS13C MAP1B SMUG1 NRXN2 IGF2R TLE3 NOS1AP JAG1 SVEP1 DCP1A ARHGAP42 HNF1A WDR72 SLIT3 ABCB11 ARHGAP26 GIGYF1 PFAS NPNT ADCY9 CANX GYS2 GRAMD2A IRF1 NRF1 SLC34A1 UQCC1 RCL1 BCKDHB IL6 ATP4A NLRP3 ZNF143 CD163L1 IKZF1 ETNPPL PPIF B4GALT1 PDCD5 SLC30A8 CPS1 KCNMA1 KIAA1755 MEPE ADCY3 EEIG1 SKAP2 TMEM18 NFIA POLR2B GLDN TMED5 GATM LCORL VAMP5 SYN3 CLDN14 EPC2 CAPN12 SBF2 GAD2 FGF5 STARD3NL PSPH UNCX CDK10 ADAMTS6 CTBP2 CXCL2 SIRAL2 FMN2 INSR GYPA LILRA3 JMJD1C WNT5B SLC39A12 CHD9 ETV6 MLLT3 TIMD4 THRB ATE1 CYP7A1 WARS2 GUCY1A1 ZNF438 PTTG1IP LMO1 HCN4 RORA FAF1 VPS11 FOXO1 FGF18 LIN28B TENT5C CACNA1C TMEM131L EVI5 GOT2 SEC16B ZNF787 GLI2 EYA1 NDFIP1 FUBP3 TRIM5 PDE10A TCF21 INS-IGF2 MAP2K5 CSTPP1 SCMH1 MGAT1 ESR1 RERG MXI1 PTPN11 CRISPLD1 ERBB3 UBE3B AUH TAOK2 PRLR ABRAXAS1 USP34 CSF1 PRDM16 BNC2 QTRT1 PPP4C MAP3K11 FAIM2 ZFHX3 PLXND1 PTHLH TPM4 STOML1 PTPRJ SLC22A2 ITGA4 MMP17 NFE2L1 IRS2 TTC19 FAM178B OR5V1 HNF4A EDC3 CEP85 SLC8A1 A4GALT ZBTB38 FIGN LAMP1 ELOVL6 SPEG NAT2 PSMD3 DAGLB MAP2K6 CYP3A7 AKR1A1 GIPR HOXD3 KDM7A FAP WNT7B SLC35F1 SLC20A2 TNS1 ACVRL1 TNFAIP8 NCOA2 ARK2N GTF2B WBP2NL DOCK7 PDE6C ZAN CXADR ACACB DENND4A CREB5 RSBN1L ENG SIMC1 STAG1 MCL1 SLC2A9 WNT16 SH2B3 TUBD1 PCSK6 RBPJ DOT1L WFS1 HNF1B DYRK1A PDILT CFAP251 CCDC47 WNT2B IFIH1 CMIP FGFR4 SOCS2 HEMK2 NEUROD2 KLHL18 UBE2Q2 CD2AP UBE2D3 ATP5F1E SLC22A7 SMOC1 SLC38A1 PEAR1 EFHC1 PIP5K1B LCOR ABO GPAM RYK NREP INPP5B PGF H1-6 RNF6 PRKG2 TBC1D4 KLHL27 DCAF16 PHF2 ERI3 SFRP4 PRICKLE1 AK1 EBF2 JAZF1 SLC35D2 KIF11 DDN BCL2L11 DENND2B CFH FN3KRP TECTB RABGAP1 ZFAT CD36 LRRC10B STRN KCNJ12 PTPN14 MACO1 ACVR1B NUP133 LIPG MYEOV SIGLEC1 PDCD11 MCU C1orf210 CAPN1 CETP FBN2 A1CF SMG6 ZC3H11B STON2 SPART CSK APOB IMP3 FABP1 HSD17B11 EMP1 EGF RAB18 PITPNC1 CD109 SCN5A SGSM1 TGFB2 CSNK1G3 DNM3 SLC17A3 FAM13A BARD1 SBNO1 DPEP1 ID3 ADAMTSL3 GNAI1 SLC38A4 SNRPD2 ARHGAP10 L3MBTL3 MYO1B SKOR1 RRBP1 LHPP PSMD13 FCGRT TFAP2B EPS15L1 GMDS ST6GALNAC6 PDXDC1 ENPEP SPN MTMR11 OTUD7A RREB1 SAMHD1 CYFIP2 DDX1 SPCS1 IGF1R GCDH SP1 KPNB1 SERPINH1 HIVEP3 TET1 DHRS11 COPG1 GLP1R SP4 SDC1 STMP1 SYT5 PIGQ NSD1 CTBP1 SLC22A3 KLF14 SULF2 MPRIP IDUA CAPZA1 TLCD3B HCRTR2 ANK1 PTBP1 DGKH LMX1B MNX1 ABCA6 TMEM258 PABPC4 ATXN2 RALGAPA1 CEBPB CATSPER1 CPN1 BHLHA15 DACH1 SLC22A12 ELP3 TBX6 TBX18 ACTN1 SYNC TMEM270 SHLD2 GALNT2 SPTBN1 PTPRC MYBPC3 ACVR1C MKLN1 BMP4 ARHGEF3 QSOX2 TP53BP1 CELSR2 AKT1 GAB2 ITGA1 UNC13D SLC41A1 PLEKHG1 HORMAD2 RFX6 KANK1 MRTFA ABCC2 EXO1 SMOC2 STRBP CDH11 AP1S3 DEFA1 PPL TUBB1 CBL ZNF346 LHX9 SETX NCAPG FBLN1 SLC18A2 GSS COMMD9 MYO9B NRXN1 HBS1L SLC2A2 KALRN GIP SLC17A1 SHLD1 DYNC2LI1 ZBTB16 EFNA1 ADGRG6 ABCC4 CASP9 SBNO2 AK5 AHNAK PCSK9 SMC6 CCDC3 ADAMTS3 NHLRC2 TESK2 GDF5 TBC1D2B TSPAN3 NFATC2 PCSK2 OSTN BICC1 SUFU GRM5 CLEC16A ONECUT1 SPTA1 CNNM1 ATXN7L1 AGXT EYA4 NCLN COX18 SACK1B CD79B DHX40 EXOC3L4 REPS1 SCAMP1 HMGA1 ARPC3 GINS2 LRP5 FILIP1 PIEZO1 CLIC4 SYN2 PPARG RGL1 PNPLA3 SUPT3H CPNE7 NAP1L4 DOHH ETAA1 GAPDHS MTNR1B ERAL1 PLEC APOA5 N4BP2L1 DNAH11 PAPPA2 AFF1 TTC39A KIAA0232 SHROOM3 ZEB2 CACNA1D KYAT3 CHST11 TECPR2 AKNA TOM1 SERPINA5 ZFPM1 RAI14 ELF1 EPB41L4B GRK5 CCDC9B CNPY2 FOXD2 ZNRF3 LSP1 LPA GML PAIP2B REST KCNQ1 RHPN2 PRDM6 LITAF LTBP1 GPBP1L1 EHBP1 ETV5 PAN2 LTBP2 EHD3 GNAS CCT3 PLCE1 ASGR1 SENP2 MECOM TCF7L2 RGS12 HMG20A ARSA CD276 CA9 SLC30A10 SLCO1B1 FBRSL1 NRG4 PLCB1 HDAC5 NR1H4 HBG2 PTPN3 H4C11 ZBTB25 MTG2 SSBP3 PCSK5 TMEM50A CCND3 XYLB PDCL2 TM4SF4 CUL4A CDK6 ST3GAL4 ITPKC EFEMP1 ACAN RDM1 GPR137B PARPBP BUD13 WWC2 HSF2 GCK RSPO3 CCDC12 PDE1A ZNF462 SPC24 FNDC3B MEIS1 ZNF385D CHD7 ARNT TNKS CDC123 HS3ST3B1 M6PR SMAD3 HECTD4 VRK2 DGKG SENP7 ARHGAP1 RYBP MAPK4 SALL1 NIPBL RING1 KLF11 TFEB ATP2B1 VMP1 DOCK9 IL17RD MAPK8IP3 IGF2BP2 APOC1 CYP26A1 FOXA2 ALDH1A2 AFP CABLES1 PLA2R1 SPC25 DYM TFR2 KCNK5 TMEM116 SLC25A24 MYPN SLC14A2 FADS2 RPS18 HMGCR FBXL20 HLX VCAN CBFA2T2 SCARB1 SMIM29 EFHD1 TTC39B GAS7 RASIP1 SH2D3C SCD5 SLCO5A1 NID2 ANTXR1 RNMT MTRES1 PRPF3 BCAS1 FHOD3 MANBA TERT RNF168 SLC12A2 PRKCE PAX4 COLEC11 ZFAND2B MLXIP HDLBP TNPO1 TBKBP1 CSF3R VCL CDKAL1 FHIP1A NCAPH2 SAE1 NEDD8 UBE2L3 GHR RGL3 TMEM135 GSTA2 PTCH1 CGNL1 GCSAML FBN1 SLC7A13 TFDP2 NFATC1 NFAT5 PKD2 KAT2B MAST3 FOXA3 HNF4G PDE3A VEGFA EIF2AK3 MARK2 EXTL3 ANKFN1 CD160 KLF15 SMAD7 WDR25 GMPR SLC6A13 AMZ1 PXT1 CXXC5 MED4 DLK1 PDE3B FAM234A PEPD DMGDH FABP6 DNAJC27 TRIP11 NKX2-5 EYA2 MLXIPL CRIM1 DLL4 TNFAIP2 SINHCAF MMP26 NRG1 ZSWIM6 WDR91 ATP5MC2 RTRAF KPNA2 HGFAC GRB14 B3GNT7 CTSW PRRX1 ZBTB4 GYS1 RBM20 NKX2-3 APOLD1 PHLDA2 HHEX CCDC91 TSEN15 SWAP70 LPL HMGA2 PLCL2 CCDC34 ZFPM2 STC1 BMP8A CLEC20A GLIS3 ABCA1 CCDC170 CELF1 BAZ2A GP1BA SH3TC2 NPEPPS PLAG1 GCKR PROX1 CC2D2A MLN ABCG2 TRPS1 BAIAP2 FTO BMAL1 STXBP6 DOCK6 ASAP3 FFAR4 GNAQ FAM181B RPN2 RAD18 POLQ ABCB1 UBE2Z DLG5 OR51V1 OIT3 ST6GAL1 ZBTB42 RNF220 HDAC9 ZNF827 BPTF WT1 SLC15A2 TPPP
Column: mmc7.xlsx-Sheet1-Unnamed_7
Caption: autosomal chromosomes using SuSiE22,23 (STAR Methods). Of the 1,907 autosomal loci consolidated across traits (**Table S6**)  Table S6. Consolidated loci for fine-mapping in Taiwan Biobank (TWB), related to Table 1

Genes (431): GPAM CEBPB EFNA1 FHL3 H3C3 WDR72 SKOR1 MMP17 LTBP1 FOXA3 SPRTN SLC22A7 ETNPPL CRIP3 H1-8 PIGQ RGL3 FAM234A SLC68A1 PLCE1 SENP7 MTMR11 UIMC1 NUGGC PNPLA3 RBM25 CLPTM1 TMPRSS6 RALGAPA1 TTLL4 MYRF USP34 IRF1 RASA2 NEK4 TASOR PTPN23 ZFAT CD109 SLC15A2 GHR NKX2-5 TRIM58 REST EXO1 DOC2A SIX6 CCDC18 PLCD4 IGF2R DENND4A NID2 RREB1 IFIH1 AGMAT GNL3 CRTC3 MLXIPL SIMC1 OR2B11 DPM2 CPSF4 PLA2G15 LMTK2 CYP3A7 CD163L1 ALDH8A1 TCAP ABCC8 POLR2A WWTR1 SLC44A2 SPCS1 SUFU HNF4A CALCOCO2 ZSCAN25 TBX2 AGXT TEX35 SLC17A2 TNPO1 SUPT3H ETAA1 SMG5 GSDMC UNC13D DMXL2 NACA APOB SLC39A7 ENG SBF2 UVRAG SLC22A12 TM6SF2 MAST2 MYPN NKX2-3 TAOK2 TMEM79 LHX3 SHLD2 ITGB3 YDJC GPATCH1 GSTA5 CETP CTRL DCAF16 RPN2 UNK LRRC34 H1-1 ARID3B PGBD1 TSEN15 C17orf58 RSPH3 ZNF774 GATM ADAMTSL3 MTX1 UBE3B PFAS MC4R ACVR2B ILF3 SIRAL2 BRCA2 SERPINA5 SH3TC2 ZNF143 SPATA2L GYS1 POLQ NELFCD GRB14 FCGRT GAB2 MMAB TMED5 ASCC3 MANBA CD79B PMFBP1 PIH1D1 TMBIM1 JMJD1C SAMM50 ATR PANX1 IFT46 PDE6C PGS1 CCDC17 EGF ACAN ASGR1 RHPN2 DCAF4 PBRM1 HECTD4 APOA4 STARD3 SMOC1 SHLD1 WNT9B IDUA SLCO1B1 MLXIP GCDH BRD3 CYP2C19 ZNF169 SIGLEC1 MMACHC PSMC5 CFAP251 GPATCH8 TYMP ABCB11 TBC1D2B UQCC1 CFAP184 ZNF335 PRELID1 PPARG NHERF4 HEATR5B PCSK1 DDN AMZ1 SPART FUT2 RDM1 LRP4 UBE2Z GLMP KLHL27 CELA2B GMPR ZNF638 PDILT SWAP70 FANCL CFH FTSJ3 TTC7A ZNF839 ZSWIM6 NECAB3 DOCK6 SPATA31H1 LTBP2 TUBD1 CHD9 HELQ PLAG1 KCNJ11 CENPM ALDH2 VAMP8 ACTN4 TECPR2 PHTF2 MTF1 SLC17A4 ZC3H4 SLC17A3 NFE2L1 GON4L LRP2 CCDC91 SYMPK ZNF789 FGFR4 GGCX TRIM46 APOA5 NSD1 SMIM29 UGT2B7 INPP5B OR2H1 PLXND1 WFIKKN1 VTN TGM1 CCDC169 ZBTB42 MPHOSPH9 ABCA1 RAD18 PLEC SMARCA4 ANKRD36 PTTG1IP WDR91 RRBP1 SERPINF2 ATXN2 FNDC9 GSTA2 ACVR1C BCL6 ZBTB38 ABRAXAS1 TRIP11 KIF9 SIGLEC11 CYP2C18 GPBP1L1 ARCN1 MOV10 RNF26 RFX6 GYS2 HBS1L NAT2 ANGPTL8 KMT2D ZBED8L TNFAIP8 KPNA2 PTH1R KYAT3 F2 GLP1R HNF1A RTP2 RING1 BRAP RFT1 NRG4 ZNF142 SPP1 MMP15 TNFSF11 TMEM102 NCAPG FGB KCTD20 LMTK1 TFEB PI4KA RMDN1 BOC MROH8 CNNM2 DHX38 ZNF436 MTTP TNFRSF13B SLC10A1 PRIM1 CEP44 PSMD9 RNASEH1 SKIC8 MFAP2 GIP ABCG2 ERAP1 GCKR RGS12 STEAP2 NEXN RNF181 WIPI1 SPTA1 TP53BP1 STK36 VRK2 PARP1 MAPK4 UBD PTPRH ONECUT1 TNFSF13 CYP2R1 LPL ITGA2B ZSCAN31 HLX UGT2B15 TBC1D4 SETD2 SLC30A8 LDLR FAM178B TENT5C MYB ACACB KIAA1755 STRBP VPS11 ADCY3 SCO2 ITIH1 SENP2 TRIM5 ADAMTS17 FOXA2 SBSN HDAC5 LILRB5 NUTM2F ZFYVE1 APOE CPS1 COQ8B LSP1 B3GNT7 LRRC10B STAB1 SLC2A9 MAS1L TLCD3B GSTA1 CYFIP2 BDNF VPS13C SLC34A1 FAP FADS2 WNT16 PPP1R36 PAX4 DDX28 FNDC3B GIPR SLC17A1 SP1 EXOC3L4 POLDIP2 CYP2D7 ARHGEF3 SBNO1 SLC12A4 GP1BA NASP CASP9 RGS11 SLC14A1 QSOX2 EGLN2 IMP3 AEBP1 GNA12 HMGXB4 NBEAL2 H4C8 MYH6 USP35 SEC31A RHCE C14orf39 LAMP1 PSMB10 OR10Z1 MUC1 REPS1 SNRPA ARL10 EIF2AK3 DUS2 TUBB1 FLT3LG SLC22A1 ALDH16A1
Column: mmc8.xlsx-Sheet1-Unnamed_22
Caption: posterior inclusion probability (PIP) > 95%, among which 24 were coding (Table 1 and **Table S7**)  Table S7. Full results for the fine-mapping analysis, related to Table 1

Paper: PMC10726425 (part 2 of 2)
